Source: Rummagene, which extracts columns of genes from supplementary tables. Genes are given as human symbols even where the study used another organism, and not in the table's order.

Genes (37): FANCM, CHEK2, MSH6, FANCC, RINT1, ATM, RAD51D, TP53, CDH1, BARD1, RECQL, CDKN2A, NF1, BLM, MEN1, ERCC2, MLH1, PTEN, APC, RAD51C, MRE11, EPCAM, MSH2, BRCA1, MUTYH, PPM1D, RAD50, KRAS, PMS2, PRSS1, NBN, BRIP1, PALB2, BRCA2, XRCC2, SLX4, ERCC3
Column: v1.xml-Table_2-Unnamed_0

Paper: PMC9481694
